Source: Rummagene, which extracts columns of genes from supplementary tables. Genes are given as human symbols even where the study used another organism, and not in the table's order.

Genes (9): GAPDH, GSDMA, GSDMB, GSDMC, GSDMD, GSDME, MYC, PJVK, SLC7A11
Column: 13046_2021_1995_MOESM1_ESM.doc-0-Supplementary_Table_S1_RT-PCR_primers_used_in_this_study
Caption: to 2-ΔΔCT methods. Primers used in the qPCR assays were shown in Supplementary Table **S1**  Additional file 1: Supplementary Table S1. RT-PCR primers used in this study

Paper: PMC8188724
